Paper: PMC11093613
Source: Rummagene, which extracts columns of genes from supplementary tables. Genes are given as human symbols even where the study used another organism, and not in the table's order.

Column: jci-134-159884-s036.pdf-3-KCNK6
Genes (33): BDKRB2, BTC, C5orf46, CNN1, COL4A2, COMP, CORIN, COXFA4L2, DACT3, DOK6, DRC11, EFHD1, GADD45B, IGFBP3, INHBE, ITGA11, KCNQ3, LDLRAD4, LTBP2, MEGF6, MEX3B, MFAP3L, NT5E, NUAK1, PLA2G4A, PLPPR3, PRAG1, RFLNB, SAMD11, SHISA9, SPARC, TAS2R20, TPM2

Column: jci-134-159884-s036.pdf-5-NRG1
Genes (31): ABTB3, ACSL5, ANO1, BHLHE40, ELOVL7, FGF14, GJA5, GLI1, HMCN1, HPSE, ICAM5, KRT7, LIMS2, LIPC, LMOD1, MYO7B, NIM1K, NOTCH4, PDE11A, PLPP4, PSAT1, PSMB10, RHBDL1, SFMBT2, SOX9, STAC3, TSPAN13, TSPAN18, TTC9, WNT7B, ZSWIM4

Column: jci-134-159884-s036.pdf-7-NREP
Genes (27): ACTN2, APLP1, BDNF, C7orf57, CAPN6, CCN3, CENPV, COL24A1, DDIT4L, DEGS2, FBXO32, HLA-E, MACROD2, MAP4K1, OPN3, PCDHGB3, PLEKHA4, PTGDR, PTGFR, PTX3, RDH5, SORT1, SYNDIG1, TMEM217, TNFAIP6, TYSND1, ZNF730

Column: jci-134-159884-s036.pdf-9-EIF4EBP1
Genes (33): ADAM12, ADCY2, BHLHE22, CDKL1, CDKN2B, CELSR1, CRISPLD2, DHRS11, ENPP1, GIMAP2, GJA3, H2BC21, HFE, ID4, ITGB8, KLHL35, LOXL2, MPZ, PCSK2, PRLR, PRR15, PSG11, PTPRN2, PYCR1, RXFP1, SAMD9, SERTAD4, SOX4, SPINT2, SPOCK1, TCN2, TOMM5, ZFPM2

Column: jci-134-159884-s036.pdf-11-SLC2A5
Genes (33): ABCA6, CHI3L2, CLEC3B, CLMN, CPN2, CTSS, CXCL1, CXCL11, DCN, DNAAF1, DPT, DTNA, DUSP6, FYB1, GAB3, GPD2, KCNAB3, KIF5C, LRRC69, MBLAC1, MT1E, MT1F, MT1M, NALCN, OCA2, PRKCZ, RAMP1, RASGRP2, SYBU, TENM4, TMC4, TMEM204, ULBP1

Column: jci-134-159884-s036.pdf-13-HILS1
Genes (25): C2, CCL20, CES1, CPM, CTSK, CXCL5, DNMT3B, EXOC3L1, FGF13, HELZ2, HERC6, IGF2, IL15RA, IL18BP, INHBA, NAMPT, NEURL3, NKX3-1, OASL, RUMY1, SBSN, SERPINB2, SLC38A4, SRPK3, TIPE3

Column: jci-134-159884-s036.pdf-15-HUNK
Genes (30): AFF3, ANGPTL1, AOX1, CCDC194, CFB, CXCL10, CXCL2, EXOC3L4, FBXO6, FER1L6, HSPB7, IL12RB1, LAMC2, LRATD2, MLKL, MTSS2, MYPN, NCKAP5, PALM2AKAP2, PDGFRL, PSG9, PSMB9, RAPGEF5, RGS9, RIMS1, SPDL1, SYT2, TMEM140, TNFSF13B, WDR86

Column: jci-134-159884-s036.pdf-17-RN7SL124P
Genes (30): ABCG4, ADAMDEC1, AQP1, C2CD3, CLIC2, CYP46A1, DDX60L, DRICH1, FAM20A, FCRLA, HOXD3, IL22RA1, IL33, LCE2A, LRRC17, MUSK, NINJ2, NMNAT2, NOD2, NT5DC2, PCDH7, PPP1R9A, PTCHD4, PTGER3, RIGI, SAMD9L, SHROOM2, SLC47A2, TP63, U2AF1

Column: jci-134-159884-s041.xlsx-Fig_S1A-Unnamed_0
Genes (5): WNT11, WNT16, WNT4, WNT5A, WNT5B

Column: jci-134-159884-s041.xlsx-Fig_S1B-Unnamed_0; jci-134-159884-s041.xlsx-Fig_S3F-Unnamed_0
Genes (32): FZD1, FZD10, FZD2, FZD3, FZD4, FZD5, FZD6, FZD7, FZD8, FZD9, ROR1, ROR2, RYK, WNT1, WNT10A, WNT10B, WNT11, WNT16, WNT2, WNT2B, WNT3, WNT3A, WNT4, WNT5A, WNT5B, WNT6, WNT7A, WNT7B, WNT8A, WNT8B, WNT9A, WNT9B
